Paper: PMC11371702
Source: Rummagene, which extracts columns of genes from supplementary tables. Genes are given as human symbols even where the study used another organism, and not in the table's order.

Column: DataSheet1.pdf-13-rec_unknown
Genes (6): NF1 RET SDHA SDHB SDHC VHL

Column: DataSheet1.pdf-17-Gen
Genes (5): NF1 RET SDHB SDHC SDHD
